Source: Rummagene, which extracts columns of genes from supplementary tables. Genes are given as human symbols even where the study used another organism, and not in the table's order.

Genes (29): CXCR2, CXCR5, CXCR4, CCL5, CXCL17, CCL21, CCL7, CCL19, CXCL3, CXCL10, CCR6, CCR3, CCR9, CXCL6, CCR2, CXCL12, CCR1, CXCR3, CCL2, CCL18, CXCL9, CCR7, CCL4L1, CCL8, CXCR1, CXCL13, CCR5, CXCR6, IL17A
Column: mmc1.docx-1-Co-expressed_gene_symbol
Caption: Multimedia component 1

Paper: PMC10585237
